Gene lists read by software from the paper's tables and supplementary files (Rummagene). Names were converted to human gene symbols, whatever the organism studied; row order is not kept.

Genes (5): SFRP4, SFRP2, SFRP1, SFRP5, FRZB
Column: fendo-12-712217.nxml--Genotype

Paper: PMC8417734
